Source: Rummagene, which extracts columns of genes from supplementary tables. Genes are given as human symbols even where the study used another organism, and not in the table's order.

Genes (955): EPS15, RAB11FIP1, SF3B4, HS2ST1, SECISBP2L, SLC1A5, SNRPA1, ACTL6A, CHMP2B, AHCY, AVEN, LPL, HMGN3, PSIP1, RPL30, RBM7, RPL15, PGRMC2, IDH2, FBXW7, TNFRSF17, MDH2, TBCCD1, RLIG1, HSPA1A, SECISBP2, PSMA4, RBMS1, UBE2M, SSNA1, CAMLG, CBX7, PAIP1, TRMT11, SMAD1, CD1D, LPIN1, HERC5, SKP1, UBP1, ARMCX2, ZC3HAV1, EIF3A, CNBP, HNRNPAB, DNAJB9, SLC25A20, FBL, MBD4, TMEM14A, OSER1, BTG1, LSM14A, PEA15, DUT, HSP90AB1, SLC3A2, RFC1, RAB27A, LAMP5, KARS1, RPS25, HSP90AA1, CD200, HLTF, NDRG1, NDUFA8, TTC3, PSMB5, CCND1, DENND4C, TSNAX, CYC1, SLTM, MKKS, ALAS1, TALDO1, EIF4H, ZBTB16, TRIAP1, CRNKL1, MORC3, TTC19, MEF2C, TBCB, COX7A2, CERK, PFKM, SLC25A32, PIM2, HEXB, CD28, ADRB2, PSMC5, TSHR, TENT4A, CTSH, COPS5, HYOU1, TOMM70, PSMB3, IFITM2, CDC16, RPL11, ERP29, MTIF2, CTNNA2, IFRD2, IRAG2, RAN, BBX, TERF1, HMBS, CRY1, ODC1, DUSP6, YIPF3, PRPS1, CCNH, CCDC47, PCYOX1, PRKD3, PSMB10, GALNT3, BBC3, ADAM10, TRIM52, FAM13B, TENT5C, GSTP1, ATP5F1B, RFK, SLC38A2, THUMPD1, TEX14, SERINC1, CPOX, BCAP31, NFE2L1, CEP350, UGCG, LACTB2, SSR3, H2BC6, RSRP1, SERPINB1, ENOPH1, TNRC6B, MRPL16, DOLK, CCDC69, DDX23, BNIP2, H2AZ1, TMEM243, IQGAP1, ALOX5, FRZB, CERT1, CLCC1, MLLT3, SENP6, SERTAD2, PSMB9, NOP53, RNF14, UBAP2, PSME2, FBXL5, NDUFB11, DMXL1, PSME1, PRKCSH, COX6B1, PABPC3, CCT6A, SCRN1, IGF2R, TNFSF10, LAMP3, MAGT1, BIK, CXCL12, CETN3, STARD5, HSPA9, EIF3K, JADE1, SPAG1, TMEM268, ZMPSTE24, APPL1, BMP8B, BAG1, ST13, RCN1, ADAR, VEZF1, DYNLL1, NOP14, MRPL24, SYPL1, RTRAF, GRAMD1C, TMEM35B, RABGGTB, CISD1, TSPAN13, MRPL34, IGFLR1, GRHPR, EIF1AX, EIF3I, GGH, CTCF, HIBCH, AIDA, CFH, BMP4, PARM1, NAP1L1, C19orf53, TOR3A, COPB2, CLN5, KPNA2, NFIL3, SLC35A5, ALDH9A1, PBXIP1, CDC23, CPNE3, EIF4A1, MYG1, TRAPPC8, TPRKB, H2AC6, NDNF, PUS3, GPX7, RPA3, STT3A, SNRPF, DBI, MRPL48, SNRPD2, BZW2, PKD2, CMC2, HAT1, DENND4A, GLO1, JUND, PRDM5, YIF1A, GMFG, IFT20, TOP2B, MRPL46, ATP5PF, LIN7C, RSBN1, GYG1, DECR1, H2BC5, RRP15, CEBPZ, PMEPA1, HGF, SELENOT, MAP2K1, HSD17B11, PPP6C, OXR1, SND1, UGDH, TARS1, COX8A, PLOD3, KCTD3, GBE1, OGT, CYP51A1, AHSA1, SMC4, COX6C, SKIC3, WIPI1, PHF1, MDFIC, ATP1A1, MRPL3, MANSC1, NDUFS5, GABARAPL1, PCP4, ISCU, CAPN2, CASP3, ALG9, IARS1, CXCR4, PFDN5, ARCN1, CD180, DCPH1, CLK1, SHMT2, NIPA2, CKLF, USP3, CNTN1, DKK1, FAIM, RPL35, RHOH, MEA1, KYAT3, UBE2E3, WARS1, TDRD7, AFTPH, DRC9, AMD1, EEF1D, NDUFA1, PLA2G2D, CLIC1, EIF3G, CBLL1, PRMT3, EIF5, C21orf91, CCDC6, COPS2, AREG, FCGR2B, LARP1, ACYP2, EDF1, SLC35A1, BTG2, ATP5MJ, DNAJC1, SLC25A46, CDC27, DPF2, ZNF721, SLC38A1, TAPBPL, TMEM38B, AOC1, ARPC5L, PDIA6, CPQ, MRPL13, ITM2A, RNF11, DDHD2, NTAN1, SSR2, RBM42, SEC62, MSANTD2, TSPYL4, RIOK2, XPO1, RINT1, CTR9, NDUFS8, TLE1, RPL36AL, CLIC2, TGFBR3, PHGDH, SEC63, RWDD1, ANKRD36B, CYSLTR1, PUM1, WNT5A, NDUFA3, SLAMF1, BPTF, RSL24D1, EEF2, TOPBP1, NFU1, THG1L, SMAD7, IRF1, HNRNPH2, CD2, PFN2, SEC61A1, IFITM1, GLRX, DUSP12, MRPS17, HAUS3, HINT1, EXOC1, PRPF8, SATB1, ARID5A, CST3, FMR1, IFT46, AEN, NOL8, FEM1C, UBA5, GNPAT, LAP3, NUDT9, PAM, ICAM3, TOMM20, P2RX1, DROSHA, ROR2, UXT, PSMA2, ANXA7, NR1D2, RPS27L, NIT2, NDUFAF4, PPP1CC, PPP3CA, CHD1, ALCAM, SIRT1, SLC7A5, TMCO1, IMMT, MTO1, MYO5C, QARS1, CLPP, IGF1, ITGB7, CADPS2, ATP5IF1, EMP3, THYN1, CUTA, TDP2, ZNF227, ST3GAL6, NAPA, SNRPD1, BOLA1, DDX21, INTS8, NR3C1, MYC, PRSS21, POP5, SIL1, PTP4A3, AP2M1, CCNG1, TMBIM6, RASGRP1, MINDY2, LDHB, BTN3A2, ARHGEF3, ECPAS, SNRPB, FBP1, SUCLA2, SPINT2, KIT, UTP3, RPL17, NDUFAB1, H2BC7, UBA52, NOP56, APEX1, NDUFS6, PSMA1, PARK7, RNF121, SLCO5A1, PDE4B, MMADHC, UFC1, ATP6V0B, ECI2, UNG, KLF2, LONRF3, ZNF711, RAB33B, ERH, EPS8, CCT7, CD55, ZNF146, HACD3, KDSR, DNASE2, DCXR, MSMO1, SIGMAR1, ZNF654, IER2, SMIM14, DDT, VPS51, TMA16, HMOX1, SLC35D2, CD47, TPR, EIF3H, LAMC1, ADGRE1, SCYL2, MAP4K3, CKS2, EID1, H2BC21, TJP1, SMAD5, CD19, PSMB8, GAS6, FDPS, TBCA, ARHGAP5, NR4A2, H2AC11, CSRP1, SH3BP5, SOCS5, ATP5ME, LAMP2, ZNHIT3, CAV2, HOXC8, SLK, KCNN3, H2BC10, POGLUT1, POLR2J, KLF3, PSMD2, TIPARP, NDUFA13, SMC3, GANAB, NTAQ1, HSPA5, LAX1, HIGD2A, NDUFB5, SEC22B, NME1, MAN2A1, ZFP36, STAG2, BABAM1, SON, CNIH1, GMPR2, VBP1, RPS6KA3, RPSA, DNAJA1, PSMA7, NBEA, SQOR, SEPTIN10, WBP1L, PTDSS1, LSM6, AUH, SMNDC1, GPI, ASNS, PAPSS1, UQCRFS1, RRS1, CALM2, RRM1, WDR82, ACVR1, RPS21, PIGH, RANBP2, AIP, NARS1, H1-2, TMT1A, HACD2, PARP1, CTSF, UAP1, KRIT1, EI24, ETFA, DMTF1, POLR2K, IARS2, SERPINI1, EMC7, BCL11A, ECI1, COPS6, ZNF593, RSL1D1, BSG, LUC7L3, TMEM123, STAT4, AIRIM, DDIT4, UBXN7, SMARCA5, CD59, NR1H2, DNAJB14, LRIF1, MAP3K5, DARS1, ZNF706, TM2D3, CYRIA, SRI, PDS5A, HMG20A, PYROXD1, FBXL2, AGL, YPEL5, RAP2C, GPD1L, LONP1, RO60, UBL5, CD69, SOD1, SELENOF, FCRL2, ORMDL2, ARMCX3, C9orf78, TCF4, CRBN, CCPG1, STAU1, GTF2B, REX1BD, HIKESHI, FKBP5, WASHC4, RASA1, LDHA, CD81, MYO6, CYP20A1, DYNLT1, RPS19, SCAND1, EVI2A, DHX15, FAU, TRIM28, GARS1, PMVK, CENPC, MKNK2, MTERF3, UBE2L6, TAF1D, DAD1, PDHA1, C2CD5, TAX1BP1, ATIC, LSM5, COXFA4, POLR2I, RAPGEF4, PTP4A2, TSG101, CCT3, PHB2, DNAJC10, CYBC1, TMEM176A, BAZ1A, NPM1, TOMM7, ALG8, KDM3B, NAP1L3, BAX, SRP9, EEF1B2, CEBPG, ERGIC2, SRP14, MRPL22, UQCRQ, TICAM1, PELI1, LARS1, PSAT1, ZNF106, NECTIN3, USP1, CTNNAL1, BTK, BTBD3, HCAR3, TOPORS, TVP23B, FBXL4, ATP5MG, CD48, MFAP1, PPIP5K2, ASNSD1, CCL25, CSDE1, TMX1, ATRAID, VPS37B, GAREM1, CERS2, EIF5B, NLGN4X, ADNP, REEP5, CD46, ITGAV, ATP6V1G1, LAPTM4A, MDK, NCK2, PIGF, VPS4B, DCSTAMP, SARAF, INTS5, GOLT1B, BBS10, ATP5F1D, ERAP2, SIDT1, PSMD14, PSMG1, ST8SIA4, PTGS2, MOAP1, CTSO, LETMD1, SUCLG2, INSR, CAAP1, BAZ2B, SLC39A7, NDUFAF1, NCBP2, SINHCAF, GLB1, RPS2, IRF9, S1PR4, TMEM248, STOM, CHMP5, COPZ1, KAT2B, CSK, RCN2, KLHL24, PRC1, C1QBP, GAR1, EPRS1, GALNT12, DERA, RPL4, SET, PTMA, H1-10, RPL36, EPM2AIP1, MACIR, SAMSN1, ANP32A, VPS13C, STK17A, SLBP, PILRB, FXYD5, UBE4A, IL6ST, IMP3, ZFAND1, CEBPB, DHPS, LYRM1, POU2AF1, GATD3, GOLPH3, DOK3, IL1B, EVI2B, GPX4, NLK, TMEM14B, TOP1, PPA1, MFSD6, EIF2AK2, MFAP3L, EAPP, FH, MCC, IFI16, EIF3J, UBR5, UBE2E1, UGT8, RND3, PNP, RETREG3, TSPAN31, HLA-F, RBX1, SARS1, LAPTM4B, NOL11, MRPS28, DBF4, MCUB, COX7B, USP16, C1orf105, TMEM45A, EXOSC5, TRMT112, ADGRE5, MRPL33, IL6R, SREBF2, BANF1, IFI6, DUSP5, RSRC2, UBE2B, YWHAQ, CXCL8, DDX39A, EMC2, LRFN3, ZBTB20, BST2, TNFRSF13B, TAF12, IL1R2, CHMP2A, ALG3, BMPR2, PDZRN4, PAGE1, NIPBL, GNE, TYROBP, LAMTOR5, ESRRG, ZNF215, FKBP2, CDKN1A, LSR, JUNB, LTA4H, ECHDC1, EIF3L, TMSB15B, THOC7, UBR7, RSF1, TMEM168, TAF7, PSMB4, RNF111, TMEM109, TCEAL4, DPM3, PIGK, EIF3D, RRAGD, RAPGEF2, PRKCB, GADD45A, GMPR, ANP32B, DPAGT1, TNFSF8, DNMT1, TOR1B, ANKRA2, ELK3, PTPRK, C3AR1, LDLRAP1, NEB, PSMB6, SLC12A2, ARPP19, HBD, HNRNPA1, RPL8, PPP3CB, HSPA8, IMPDH2, ATF6, DAP, RPL22, TMEM147, IPO7, SEC24B, SLIRP, RECQL, EIF1, RALGPS2, QTRT1, BTAF1, MORF4L1, PRKD2, P2RX5, UNC50, STOML2, STARD7, FAM162A, MTDH, CETP, LSM7, BIRC2, BNIP3, ABHD17A, RPL14, NEK7, TOB1, ALMS1, H2BC12, XPOT
Column: 41401_2025_1500_MOESM2_ESM.docx-2-Table_S3_Differentially_expressed_genes_in_this_study

Genes (85): CDKN1A, MRPL3, NR4A2, DCSTAMP, CCDC47, PCP4, GOLPH3, HBD, GMFG, UFC1, RPS21, SIDT1, KIT, MFAP3L, ATP1A1, PMEPA1, PRKCB, MAN2A1, TOMM70, TEX14, ZFP36, DNAJB14, SLC7A5, ARCN1, CD19, FBXL2, HCAR3, PTGS2, TMEM268, YIPF3, UBR7, SLC35D2, BNIP3, UGT8, TARS1, MDK, CD28, ZBTB16, EXOSC5, PRKCSH, NECTIN3, SAMSN1, MEF2C, CD69, GAS6, NEB, SF3B4, SLC25A46, GADD45A, MYO6, UBE4A, CCND1, CST3, SERPINI1, QTRT1, RPS27L, IER2, PAGE1, H2BC12, CCL25, MTDH, ERAP2, HSP90AB1, HOXC8, CDC27, AOC1, ALOX5, PTP4A3, PELI1, TGFBR3, GALNT3, DRC9, C3AR1, CD81, SERPINB1, BBC3, ALMS1, MYO5C, BTBD3, GGH, OGT, BTAF1, TNFSF8, DHX15, ATP6V1G1
Column: 41401_2025_1500_MOESM2_ESM.docx-3-Table_S4_Genes_selected_by_the_Elastic_Net_Logistic_Regression

Paper: PMC12205061
